Paper: PMC3528639
Source: Rummagene, which extracts columns of genes from supplementary tables. Genes are given as human symbols even where the study used another organism, and not in the table's order.

Column: 1755-8794-5-13.pdf-7-Gene; 1755-8794-5-13.nxml--Gene
Caption: target transcripts. Gene expression was determined using real time qPCR on a Roche LightCycler **4**  Primer sequences and probe numbers for each assayGNLYLCN2RETNACTBB2MGAPDHGNB2L1HMBSHPRT1PGK-1RPL13ARPL32SDHATBPYWHAZ
Genes (14): ACTB B2M GAPDH GNLY HMBS HPRT1 LCN2 RACK1 RETN RPL13A RPL32 SDHA TBP YWHAZ
